Paper: PMC3446379
Gene lists read by software from the paper's tables and supplementary files (Rummagene). Names were converted to human gene symbols, whatever the organism studied; row order is not kept.

Column: bcr3144-S2.XLS-628_ENSG_IDs-ENSG
Caption: in the control sample, the total number of significantly changed proteins was reduced to 6**2**  Additional file 2(Table S2). List of significantly altered proteins from proteomic anlaysis. This file contains 629 significantly changed proteins as defined in the Results section where the significant fold change of proteins was defined as greater than two times standard deviation and P < 0.05  Click here for file
Genes (608): ABAT, ABRACL, ACAA1, ACAD9, ACADVL, ACO2, ACTA2, ACTB, ACTN4, ACTR3, ADAM9, ADGRV1, ADRM1, AGR2, AGXT, AHNAK, AKR1A1, AKR1C1, ALDH1A3, ALDH5A1, ALDH7A1, ALDOA, ALDOC, ANP32A, ANP32E, ANXA11, ANXA2, ANXA3, ANXA4, ANXA6, AP1B1, APMAP, APP, APPL2, ARC, ARHGDIA, ARHGEF10L, ARHGEF16, ARL3, ARL6IP5, ARMCX3, ARPC3, ARPC4, ARPC5, ASAH1, ASNS, ASS1, ATAD3A, ATP13A1, ATP1A1, ATP1B3, ATP5F1D, ATP5IF1, ATP5MC1, ATP5MF, BANF1, BASP1, BCAS1, BCAT2, BCLAF1, BLOC1S5, BSG, C6orf132, CA2, CAB39, CALR, CALU, CAMK2G, CAPG, CAPN1, CAPNS1, CAPRIN1, CAPS, CAPZB, CAST, CAT, CAV1, CBX1, CBX3, CCDC6, CCNI, CCT2, CD47, CD59, CD99, CDC6, CDH1, CDK1, CDK5, CDV3, CFDP1, CFL1, CHLSN, CHMP4B, CHP1, CISD2, CKAP4, CKMT1A, CLCC1, CLIC3, CLTA, CLTB, CNOT12, CNP, CNPY2, CNTNAP4, COLGALT1, COPS7B, CORO1A, CORO7-PAM16, COTL1, COX6B1, COX6C, COXFA4, CPOX, CPSF7, CPT1A, CRABP2, CRIP2, CRKL, CSDE1, CSK, CSNK1A1, CSNK2B, CSTB, CTNND1, CTSA, CTSD, CTSH, CXCL10, CYB5A, CYB5B, CYB5R1, CYCS, DARS2, DBI, DBNL, DCPH1, DCTN1, DCUN1D1, DDAH1, DDX21, DDX23, DDX24, DDX39A, DHRS4L2, DHX36, DHX38, DIAPH1, DLAT, DLD, DMD, DNAJA1, DNASE2, DNM1, DNM1L, DNM2, DNM3, DPM1, DPP3, ECH1, EEF1A1, EEF1A2, EFHD1, EGFL7, EHD4, EIF2S1, EIF3A, EIF3C, EIF3E, EIF3F, EIF3M, EIF4A1, EIF4B, EIF4E, EMD, EPB41L1, EPCAM, EPHA2, EPS8L2, ERO1A, ESYT2, ETFA, ETFB, EVPL, EZR, FABP5, FAM114A1, FAM174B, FARSA, FDXR, FH, FKBP1A, FKBP4, FN1, FUZ, GALNT2, GALNT3, GAPDH, GATA3, GATD3, GCSH, GDI1, GET4, GFM1, GGCT, GGH, GIGYF2, GJA8, GLB1, GLG1, GLRX3, GLUD1, GNA13, GNA14, GNAS, GNB2, GNL1, GNPDA2, GOLPH3L, GPD1L, GSE1, GSTM1, GSTM2, GSTM3, GSTM5, GSTZ1, GTF3C1, GYG1, H1-10, H2AC20, H3C13, HACD2, HADH, HADHA, HADHB, HAGH, HDGFL2, HEBP2, HIBADH, HK1, HM13, HMGB1, HMGB3, HMGN1, HNRNPAB, HNRNPR, HNRNPUL1, HPCA, HPRT1, HSP90AB1, HSP90B1, HSPA8, HSPBP1, HSPE1, HSPH1, IDE, IDH1, IGSF3, ILK, INF2, IPO5, IQGAP1, IRF2BPL, ISOC1, IST1, ITGB1, ITGB4, ITPK1, JUP, KDM1A, KIFBP, KPNA2, KPNA4, KRT18, KRT8, KTN1, KYNU, LAMP1, LASP1, LCT, LDHA, LDHAL6B, LGALS1, LGALS3, LIMA1, LIPA, LLGL2, LMAN2, LMNB1, LMNB2, LNPK, LPCAT1, LRRC47, LSG1, LSM4, LTA4H, LUC7L2, LXN, MACIR, MAGED2, MANF, MAP2K1, MAP4, MARCKSL1, MAT2B, MBNL2, MBOAT7, MED1, MESD, METAP2, MGLL, MICOS13, MIDEAS, MOGS, MRGBP, MRPL49, MRPS28, MRTO4, MSH2, MTPN, MVD, MYH10, MYH14, MYH9, MYL9, MYO15A, MYO1B, NACA, NAMPT, NANS, NARS1, NCAPD2, NCEH1, NCOR2, NDRG1, NDUFA5, NDUFS1, NDUFS5, NDUFS7, NDUFV1, NDUFV2, NGLY1, NHERF1, NIBAN2, NIT2, NOLC1, NPM1, NQO1, NRBP1, NRDC, NSFL1C, NSUN2, NT5DC1, NTMT1, NUBPL, NUCB1, NUCB2, NUCKS1, NUDT1, NUP62, NUTF2, OAT, OGA, OPA1, OSTC, OXSR1, P4HB, PABPC4, PAK2, PAWR, PCBP1, PCK2, PCNA, PCNP, PCYOX1, PDAP1, PDHA1, PDIA3, PDIA4, PDIA6, PDLIM1, PDLIM5, PDXK, PEBP1, PEPD, PFDN1, PFDN5, PFKP, PFN2, PGD, PGRMC1, PHB1, PHB2, PHF3, PHGDH, PKM, PKP2, PLAA, PLCB3, PLEC, PLEKHA7, PLOD3, PLS3, PMPCB, PMVK, PODXL, POFUT1, POLE3, POLE4, PON2, POP4, PPIB, PPIC, PPIL1, PPL, PPM1H, PPP1R10, PPP1R14B, PPP2CA, PPP2R5D, PPT1, PRDX2, PRDX4, PRMT6, PRPF6, PRPS1, PRPS2, PRPSAP1, PSAP, PSIP1, PSKH1, PSMC6, PSMD7, PTMS, PTPMT1, PTPN1, PTPRF, PUF60, PYCARD, PYGL, RAB11B, RAB5B, RAD50, RALA, RANBP1, RAP1B, RAP2B, RAVER1, RBM17, RCC1, RCC2, RCN2, RDX, REEP6, RFC4, RFESD, RHOA, RHOC, RRM2, RRP1, RSU1, RTF2, RTN4, RUFY1, S100A10, S100A11, S100A13, S100A14, S100A16, S100P, SAMD4B, SARS1, SCAMP2, SCARB1, SCARB2, SCD, SDC1, SDC4, SEC23A, SEC23B, SEC23IP, SEC63, SELENBP1, SEMA4F, SEPTIN2, SEPTIN8, SERF2, SERPINB1, SERPINB6, SET, SF3A2, SGPL1, SGTA, SH3BGRL, SHTN1, SIM1, SLC12A2, SLC25A1, SLC25A24, SLC2A1, SLC35B2, SLC3A2, SLC44A2, SLC52A2, SLC7A5, SMC1A, SNAP29, SORD, SOWAHD, SPARCL1, SPC24, SPINT1, SPTAN1, SPTBN1, SRM, SRPRB, SRRM1, SRRM2, SSH3, STARD10, STMN1, STOML2, STRAP, STRBP, STUB1, STX12, SUCLG2, SYPL1, TACO1, TACSTD2, TAF1A, TALDO1, TATDN1, TAX1BP3, TBC1D8B, TBCA, TBCB, TFF1, TFG, TFRC, TMA7, TMBIM6, TMED5, TMEM109, TMEM205, TMEM41A, TMEM97, TMOD3, TMPO, TOMM22, TOMM34, TOMM5, TOP2B, TOR1AIP1, TPD52L1, TPI1, TPM1, TPM2, TPM3, TPM4, TPT1, TRIM16, TRIM25, TRIM28, TSC22D2, TTC39A, TTN, TUBA1C, TUBA4A, TUBGCP2, TXN, TXNDC12, TXNL1, UBE2L3, UBXN4, UFM1, UGDH, UQCR10, USF3, USP5, VAMP3, VAMP7, VAMP8, VASP, VCL, VCP, VDAC1, VDAC2, VDAC3, VPS4A, VTA1, WASHC5, WDR11, WDR5, XPO4, XPO5, XPOT, XRN2, YARS1, YBX1, YIPF3, YWHAH, ZC3H18, ZGPAT, ZMPSTE24, ZNF185, ZNG1E

Column: bcr3144-S2.XLS-628_ENSG_IDs-hgnc_symbol
Genes (614): ABAT, ABRACL, ACAA1, ACAD9, ACADVL, ACO2, ACTA2, ACTB, ACTN4, ACTR3, ADAM9, ADGRV1, ADRM1, AGR2, AGXT, AHNAK, AKR1A1, AKR1C1, ALDH1A3, ALDH5A1, ALDH7A1, ALDOA, ALDOC, ANP32A, ANP32E, ANXA11, ANXA2, ANXA3, ANXA4, ANXA6, AP1B1, APMAP, APP, APPL2, ARC, ARHGDIA, ARHGEF10L, ARHGEF16, ARL3, ARL6IP5, ARMCX3, ARPC3, ARPC4, ARPC5, ASAH1, ASNS, ASS1, ATAD3A, ATP13A1, ATP1A1, ATP1B3, ATP5F1D, ATP5IF1, ATP5MC1, ATP5MF, BAG6, BANF1, BASP1, BCAS1, BCAT2, BCLAF1, BLOC1S5, BSG, C6orf132, CA2, CAB39, CALR, CALU, CAMK2G, CAPG, CAPN1, CAPNS1, CAPRIN1, CAPS, CAPZB, CAST, CAT, CAV1, CBX1, CBX3, CCDC6, CCNI, CCT2, CD47, CD59, CD99, CDC6, CDH1, CDK1, CDK5, CDV3, CFDP1, CFL1, CHLSN, CHMP4B, CISD2, CKAP4, CKMT1A, CLCC1, CLIC3, CLTA, CLTB, CNOT12, CNP, CNPY2, CNTNAP4, COLGALT1, COPS7B, CORO1A, CORO7, COTL1, COX6B1, COX6C, COXFA4, CPOX, CPSF7, CPT1A, CRABP2, CRIP2, CRKL, CSDE1, CSK, CSNK1A1, CSNK2B, CSTB, CTNND1, CTSA, CTSD, CTSH, CXCL10, CYB5A, CYB5B, CYB5R1, CYCS, DARS2, DBI, DBNL, DCPH1, DCTN1, DCUN1D1, DDAH1, DDAH2, DDX21, DDX23, DDX24, DDX39A, DHRS4L2, DHX36, DHX38, DIAPH1, DLAT, DLD, DMD, DNAJA1, DNASE2, DNM1, DNM1L, DNM2, DNM3, DPM1, DPP3, DYNLL2, ECH1, EEF1A1, EEF1A2, EFHD1, EGFL7, EHD4, EIF2S1, EIF3A, EIF3C, EIF3E, EIF3F, EIF3M, EIF4A1, EIF4B, EIF4E, EMD, EPB41L1, EPCAM, EPHA2, EPS8L2, ERO1A, ESYT2, ETFA, ETFB, EVPL, EZR, FABP5, FAM114A1, FAM174B, FARSA, FDXR, FH, FKBP1A, FKBP4, FN1, FUZ, GALNT2, GALNT3, GAPDH, GATA3, GATD3, GCSH, GDI1, GET4, GFM1, GGCT, GGH, GIGYF2, GJA8, GLB1, GLG1, GLRX3, GLUD1, GNA13, GNA14, GNAS, GNB2, GNL1, GNPDA2, GOLPH3L, GPD1L, GSE1, GSTM1, GSTM2, GSTM3, GSTM5, GSTZ1, GTF3C1, GYG1, H1-10, H2AC20, H3C13, H4C2, HACD2, HADH, HADHA, HADHB, HAGH, HEBP2, HIBADH, HK1, HM13, HMGB1, HMGB3, HMGN1, HNRNPAB, HNRNPR, HNRNPUL1, HPCA, HPRT1, HSP90AB1, HSP90B1, HSPA8, HSPBP1, HSPE1, HSPH1, IDE, IDH1, IGSF3, ILK, INF2, IPO5, IQGAP1, IRF2BPL, ISOC1, ITGB1, ITGB4, ITPK1, JUP, KDM1A, KIFBP, KPNA2, KPNA4, KRT18, KRT8, KTN1, KYNU, LAMP1, LASP1, LCT, LDHA, LDHAL6B, LGALS1, LGALS3, LIMA1, LIPA, LLGL2, LMAN2, LMNB1, LMNB2, LNPK, LPCAT1, LRRC47, LSG1, LSM4, LTA4H, LUC7L2, LXN, MACIR, MAGED2, MANF, MAP2K1, MAP4, MARCKS, MARCKSL1, MAT2B, MBNL2, MBOAT7, MED1, MESD, METAP2, MGLL, MICOS13, MIDEAS, MOGS, MRGBP, MRPL49, MRPS28, MRTO4, MSH2, MTPN, MVD, MYH10, MYH14, MYH9, MYL9, MYO15A, MYO1B, NACA, NAMPT, NANS, NARS1, NCAPD2, NCEH1, NCOR2, NDRG1, NDUFA5, NDUFA7, NDUFS1, NDUFS5, NDUFS7, NDUFV1, NDUFV2, NEU1, NGLY1, NHERF1, NIBAN2, NIT2, NOLC1, NPEPL1, NPM1, NQO1, NRBP1, NRDC, NSFL1C, NSUN2, NT5DC1, NTMT1, NUBPL, NUCB1, NUCB2, NUCKS1, NUDT1, NUP62, NUTF2, OAT, OGA, OPA1, OSTC, OXSR1, P4HB, PABPC4, PAK2, PAWR, PCBP1, PCK2, PCNA, PCNP, PCYOX1, PDAP1, PDHA1, PDIA3, PDIA4, PDIA6, PDLIM1, PDLIM5, PDXK, PEBP1, PEPD, PFDN1, PFDN5, PFKP, PFN2, PGD, PGRMC1, PHB1, PHB2, PHF3, PHGDH, PKM, PKP2, PLAA, PLCB3, PLEC, PLEKHA7, PLOD3, PLS3, PMPCB, PMVK, PODXL, POFUT1, POLE3, POLE4, PON2, POP4, PPIB, PPIC, PPIL1, PPL, PPM1H, PPP1R10, PPP1R14B, PPP2CA, PPP2R5D, PPT1, PRDX2, PRDX4, PRMT6, PRPF6, PRPS1, PRPS2, PRPSAP1, PSAP, PSIP1, PSKH1, PSMC6, PSMD7, PTMS, PTPMT1, PTPN1, PTPRF, PUF60, PYCARD, PYGL, RAB11B, RAB5B, RAD50, RALA, RANBP1, RAP1B, RAP2B, RASSF5, RAVER1, RBM17, RCC1, RCC2, RCN2, RDX, REEP6, RFC4, RFESD, RHOA, RHOC, RRM2, RRP1, RSU1, RTF2, RTN4, RUFY1, S100A10, S100A11, S100A13, S100A14, S100A16, S100P, SAMD4B, SCAMP2, SCARB1, SCARB2, SCD, SDC1, SDC4, SEC23A, SEC23B, SEC23IP, SEC63, SELENBP1, SEMA4F, SEPTIN8, SERF2, SERPINB1, SERPINB6, SET, SF3A2, SGPL1, SGTA, SH3BGRL, SHTN1, SIM1, SLC12A2, SLC25A1, SLC25A24, SLC2A1, SLC35B2, SLC3A2, SLC44A2, SLC52A2, SLC7A5, SMC1A, SNAP29, SORD, SOWAHD, SPARCL1, SPC24, SPINT1, SPTAN1, SPTBN1, SRM, SRPRB, SRRM1, SRRM2, SSH3, STARD10, STMN1, STOML2, STRAP, STRBP, STUB1, STX12, SUCLG2, SYPL1, TACO1, TACSTD2, TAF1A, TALDO1, TATDN1, TAX1BP3, TBC1D8B, TBCA, TBCB, TFF1, TFG, TFRC, TMA7, TMBIM6, TMED5, TMEM109, TMEM205, TMEM41A, TMEM97, TMOD3, TMPO, TOMM22, TOMM34, TOMM5, TOP2B, TOR1AIP1, TPD52L1, TPI1, TPM1, TPM2, TPM3, TPM4, TPT1, TRIM16, TRIM25, TRIM28, TSC22D2, TTC39A, TTN, TUBA1C, TUBA4A, TUBGCP2, TXN, TXNDC12, TXNL1, UBE2L3, UBXN4, UFM1, UGDH, UQCR10, USF3, USP5, VAMP3, VAMP7, VAMP8, VARS1, VASP, VCL, VCP, VDAC1, VDAC2, VDAC3, VPS4A, VTA1, WASHC2A, WASHC5, WDR11, WDR5, XPO4, XPO5, XPOT, XRN2, YARS1, YBX1, YIPF3, YWHAH, ZC3H18, ZGPAT, ZMPSTE24, ZNF185, ZNG1E

Column: bcr3144-S2.XLS-Sheet2-Proteins
Genes (607): ABAT, ABRACL, ACAA1, ACAD9, ACADVL, ACO2, ACTA2, ACTB, ACTN4, ACTR3, ADAM9, ADGRV1, ADRM1, AGR2, AGXT, AHNAK, AKR1A1, AKR1C1, ALDH1A3, ALDH5A1, ALDH7A1, ALDOA, ALDOC, ANP32A, ANP32E, ANXA11, ANXA2, ANXA3, ANXA4, ANXA6, AP1B1, APMAP, APP, APPL2, ARC, ARHGDIA, ARHGEF10L, ARHGEF16, ARL3, ARL6IP5, ARMCX3, ARPC3, ARPC4, ARPC5, ASAH1, ASNS, ASS1, ATAD3A, ATP13A1, ATP1A1, ATP1B3, ATP5F1D, ATP5IF1, ATP5MC1, ATP5MF, BANF1, BASP1, BCAS1, BCAT2, BCLAF1, BLOC1S5, BSG, C6orf132, CA2, CAB39, CALR, CALU, CAMK2G, CAPG, CAPN1, CAPNS1, CAPRIN1, CAPS, CAPZB, CAST, CAT, CBX1, CBX3, CCDC6, CCNI, CCT2, CD47, CD59, CD99, CDC6, CDH1, CDK1, CDK5, CDV3, CFDP1, CFL1, CHLSN, CHMP4B, CHP1, CISD2, CKAP4, CKMT1A, CLCC1, CLIC3, CLTA, CLTB, CNOT12, CNP, CNPY2, CNTNAP4, COLGALT1, COPS7B, CORO1A, CORO7-PAM16, COTL1, COX6B1, COX6C, COXFA4, CPOX, CPSF7, CPT1A, CRABP2, CRIP2, CRKL, CSDE1, CSK, CSNK1A1, CSNK2B, CSTB, CTNND1, CTSA, CTSD, CTSH, CXCL10, CYB5A, CYB5B, CYB5R1, CYCS, DARS2, DBI, DBNL, DCPH1, DCTN1, DCUN1D1, DDAH1, DDX21, DDX23, DDX24, DDX39A, DHRS4L2, DHX36, DHX38, DIAPH1, DLAT, DLD, DMD, DNAJA1, DNASE2, DNM1, DNM1L, DNM2, DNM3, DPM1, DPP3, ECH1, EEF1A1, EEF1A2, EFHD1, EGFL7, EHD4, EIF2S1, EIF3A, EIF3C, EIF3E, EIF3F, EIF3M, EIF4A1, EIF4B, EIF4E, EMD, EPB41L1, EPCAM, EPHA2, EPS8L2, ERO1A, ESYT2, ETFA, ETFB, EVPL, EZR, FABP5, FAM114A1, FAM174B, FARSA, FDXR, FH, FKBP1A, FKBP4, FN1, FUZ, GALNT2, GALNT3, GAPDH, GATA3, GATD3, GCSH, GDI1, GET4, GFM1, GGCT, GGH, GIGYF2, GJA8, GLB1, GLG1, GLRX3, GLUD1, GNA13, GNA14, GNAS, GNB2, GNL1, GNPDA2, GOLPH3L, GPD1L, GSE1, GSTM1, GSTM2, GSTM3, GSTM5, GSTZ1, GTF3C1, GYG1, H1-10, H2AC20, H3C13, HACD2, HADH, HADHA, HADHB, HAGH, HDGFL2, HEBP2, HIBADH, HK1, HM13, HMGB1, HMGB3, HMGN1, HNRNPAB, HNRNPR, HNRNPUL1, HPCA, HPRT1, HSP90AB1, HSP90B1, HSPA8, HSPBP1, HSPE1, HSPH1, IDE, IDH1, IGSF3, ILK, INF2, IPO5, IQGAP1, IRF2BPL, ISOC1, IST1, ITGB1, ITGB4, ITPK1, JUP, KDM1A, KIFBP, KPNA2, KPNA4, KRT18, KRT8, KTN1, KYNU, LAMP1, LASP1, LCT, LDHA, LDHAL6B, LGALS1, LGALS3, LIMA1, LIPA, LLGL2, LMAN2, LMNB1, LMNB2, LNPK, LPCAT1, LRRC47, LSG1, LSM4, LTA4H, LUC7L2, LXN, MACIR, MAGED2, MANF, MAP2K1, MAP4, MARCKSL1, MAT2B, MBNL2, MBOAT7, MED1, MESD, METAP2, MGLL, MICOS13, MIDEAS, MOGS, MRGBP, MRPL49, MRPS28, MRTO4, MSH2, MTPN, MVD, MYH10, MYH14, MYH9, MYL9, MYO15A, MYO1B, NACA, NAMPT, NANS, NARS1, NCAPD2, NCEH1, NCOR2, NDRG1, NDUFA5, NDUFS1, NDUFS5, NDUFS7, NDUFV1, NDUFV2, NGLY1, NHERF1, NIBAN2, NIT2, NOLC1, NPM1, NQO1, NRBP1, NRDC, NSFL1C, NSUN2, NT5DC1, NTMT1, NUBPL, NUCB1, NUCB2, NUCKS1, NUDT1, NUP62, NUTF2, OAT, OGA, OPA1, OSTC, OXSR1, P4HB, PABPC4, PAK2, PAWR, PCBP1, PCK2, PCNA, PCNP, PCYOX1, PDAP1, PDHA1, PDIA3, PDIA4, PDIA6, PDLIM1, PDLIM5, PDXK, PEBP1, PEPD, PFDN1, PFDN5, PFKP, PFN2, PGD, PGRMC1, PHB1, PHB2, PHF3, PHGDH, PKM, PKP2, PLAA, PLCB3, PLEC, PLEKHA7, PLOD3, PLS3, PMPCB, PMVK, PODXL, POFUT1, POLE3, POLE4, PON2, POP4, PPIB, PPIC, PPIL1, PPL, PPM1H, PPP1R10, PPP1R14B, PPP2CA, PPP2R5D, PPT1, PRDX2, PRDX4, PRMT6, PRPF6, PRPS1, PRPS2, PRPSAP1, PSAP, PSIP1, PSKH1, PSMC6, PSMD7, PTMS, PTPMT1, PTPN1, PTPRF, PUF60, PYCARD, PYGL, RAB11B, RAB5B, RAD50, RALA, RANBP1, RAP1B, RAP2B, RAVER1, RBM17, RCC1, RCC2, RCN2, RDX, REEP6, RFC4, RFESD, RHOA, RHOC, RRM2, RRP1, RSU1, RTF2, RTN4, RUFY1, S100A10, S100A11, S100A13, S100A14, S100A16, S100P, SAMD4B, SARS1, SCAMP2, SCARB1, SCARB2, SCD, SDC1, SDC4, SEC23A, SEC23B, SEC23IP, SEC63, SELENBP1, SEMA4F, SEPTIN2, SEPTIN8, SERF2, SERPINB1, SERPINB6, SET, SF3A2, SGPL1, SGTA, SH3BGRL, SHTN1, SIM1, SLC12A2, SLC25A1, SLC25A24, SLC2A1, SLC35B2, SLC3A2, SLC44A2, SLC52A2, SLC7A5, SMC1A, SNAP29, SORD, SOWAHD, SPARCL1, SPC24, SPINT1, SPTAN1, SPTBN1, SRM, SRPRB, SRRM1, SRRM2, SSH3, STARD10, STMN1, STOML2, STRAP, STRBP, STUB1, STX12, SUCLG2, SYPL1, TACO1, TACSTD2, TAF1A, TALDO1, TATDN1, TAX1BP3, TBC1D8B, TBCA, TBCB, TFF1, TFG, TFRC, TMA7, TMBIM6, TMED5, TMEM109, TMEM205, TMEM41A, TMEM97, TMOD3, TMPO, TOMM22, TOMM34, TOMM5, TOP2B, TOR1AIP1, TPD52L1, TPI1, TPM1, TPM2, TPM3, TPM4, TPT1, TRIM16, TRIM25, TRIM28, TSC22D2, TTC39A, TTN, TUBA1C, TUBA4A, TUBGCP2, TXN, TXNDC12, TXNL1, UBE2L3, UBXN4, UFM1, UGDH, UQCR10, USF3, USP5, VAMP3, VAMP7, VAMP8, VASP, VCL, VCP, VDAC1, VDAC2, VDAC3, VPS4A, VTA1, WASHC5, WDR11, WDR5, XPO4, XPO5, XPOT, XRN2, YARS1, YBX1, YIPF3, YWHAH, ZC3H18, ZGPAT, ZMPSTE24, ZNF185, ZNG1E

Column: bcr3144-S2.XLS-up-ENSG00000064787
Genes (349): ABAT, ACAA1, ACAD9, ACADVL, ACO2, ACTA2, ACTB, ACTN4, ACTR3, ADAM9, ADGRV1, AGXT, AHNAK, AKR1C1, ALDH1A3, ALDH5A1, ALDH7A1, ALDOA, ALDOC, ANP32A, ANP32E, ANXA11, ANXA2, ANXA3, ANXA4, APMAP, APP, APPL2, ARC, ARL6IP5, ARPC3, ARPC4, ARPC5, ASAH1, ATAD3A, ATP13A1, ATP1A1, ATP1B3, ATP5F1D, ATP5IF1, ATP5MC1, BANF1, BASP1, BCAT2, BLOC1S5, C6orf132, CAB39, CALR, CALU, CAMK2G, CAPG, CAPN1, CAPNS1, CAPZB, CAST, CAT, CD47, CD59, CD99, CDC6, CDH1, CFL1, CHMP4B, CHP1, CKAP4, CLCC1, CLIC3, CLTB, CNP, CNPY2, COLGALT1, COPS7B, CORO1A, CORO7-PAM16, COTL1, CPOX, CPSF7, CRABP2, CSNK2B, CSTB, CTNND1, CTSA, CTSH, CYB5A, CYB5B, CYB5R1, CYCS, DBI, DBNL, DCUN1D1, DDX23, DHRS4L2, DHX36, DHX38, DLD, DMD, DNM1, DNM2, DNM3, ECH1, EHD4, EIF4E, EPB41L1, EPHA2, EPS8L2, ERO1A, ESYT2, ETFA, ETFB, EVPL, EZR, FABP5, FAM114A1, FAM174B, FARSA, FH, FKBP1A, FN1, GALNT2, GALNT3, GAPDH, GATD3, GCSH, GFM1, GGH, GIGYF2, GLB1, GLG1, GLUD1, GNA13, GNA14, GNAS, GNB2, GOLPH3L, GPD1L, GSTM1, GYG1, H2AC20, H3C13, HACD2, HADH, HADHA, HADHB, HIBADH, HM13, HMGN1, HNRNPR, HNRNPUL1, HPRT1, HSP90B1, HSPE1, IDH1, INF2, IQGAP1, IRF2BPL, IST1, ITGB1, ITGB4, JUP, KDM1A, KPNA4, KTN1, LAMP1, LASP1, LDHA, LDHAL6B, LGALS1, LGALS3, LIMA1, LIPA, LLGL2, LNPK, LPCAT1, LRRC47, LSM4, LTA4H, LXN, MAP2K1, MAP4, MARCKSL1, MBNL2, MBOAT7, MESD, METAP2, MGLL, MICOS13, MIDEAS, MOGS, MRPL49, MRTO4, MSH2, MVD, MYH14, MYL9, MYO15A, MYO1B, NAMPT, NANS, NARS1, NCEH1, NDRG1, NGLY1, NIBAN2, NIT2, NQO1, NRBP1, NSFL1C, NUBPL, NUCB1, NUCKS1, NUTF2, OAT, OPA1, OSTC, OXSR1, P4HB, PABPC4, PAK2, PAWR, PCK2, PCNA, PCYOX1, PDAP1, PDIA3, PDIA4, PDIA6, PDLIM1, PDLIM5, PDXK, PEBP1, PEPD, PFKP, PFN2, PGD, PGRMC1, PHF3, PKM, PKP2, PLCB3, PLEC, PLEKHA7, PLOD3, PMPCB, POFUT1, POLE4, PON2, PPIB, PPIC, PPL, PPM1H, PPP1R14B, PPT1, PRDX2, PRDX4, PRMT6, PRPS1, PRPS2, PRPSAP1, PSAP, PSMD7, PTPMT1, PTPRF, PYCARD, PYGL, RAB11B, RAB5B, RALA, RAP1B, RAP2B, RBM17, RCC1, RCC2, RCN2, RDX, REEP6, RFC4, RFESD, RHOA, RRP1, RTN4, RUFY1, S100A10, S100A11, S100A13, S100A14, S100P, SCAMP2, SCARB1, SCARB2, SDC1, SEC23A, SEPTIN2, SEPTIN8, SERPINB1, SERPINB6, SF3A2, SGPL1, SLC25A1, SLC2A1, SLC44A2, SMC1A, SPINT1, SPTAN1, SPTBN1, SRM, SRPRB, SRRM1, SSH3, SUCLG2, SYPL1, TACSTD2, TALDO1, TAX1BP3, TFG, TFRC, TMA7, TMBIM6, TMED5, TMEM109, TMEM41A, TMEM97, TMOD3, TOMM5, TOP2B, TOR1AIP1, TPM1, TPM2, TPM4, TRIM16, TRIM25, TSC22D2, TTN, TUBA4A, TXNDC12, TXNL1, UBXN4, UQCR10, USF3, VAMP3, VAMP8, VASP, VCL, VDAC1, VDAC3, VPS4A, WDR11, XRN2, ZC3H18, ZNF185

Column: bcr3144-S2.XLS-Down-ENSG00000096171
Genes (257): ABRACL, ADRM1, AGR2, AKR1A1, ANXA6, AP1B1, ARHGDIA, ARHGEF10L, ARHGEF16, ARL3, ARMCX3, ASNS, ASS1, ATP5MF, BCLAF1, BSG, CA2, CAPRIN1, CAPS, CBX1, CBX3, CCDC6, CCNI, CCT2, CDK1, CDK5, CDV3, CFDP1, CHLSN, CISD2, CKMT1A, CLTA, CNOT12, CNTNAP4, COX6B1, COX6C, COXFA4, CPT1A, CRIP2, CRKL, CSDE1, CSK, CSNK1A1, CTSD, CXCL10, DARS2, DCPH1, DCTN1, DDAH1, DDX21, DDX24, DDX39A, DIAPH1, DLAT, DNAJA1, DNASE2, DNM1L, DPM1, DPP3, EEF1A1, EEF1A2, EFHD1, EGFL7, EIF2S1, EIF3A, EIF3C, EIF3E, EIF3F, EIF3M, EIF4A1, EIF4B, EMD, EPCAM, FDXR, FKBP4, FUZ, GATA3, GDI1, GET4, GGCT, GJA8, GLRX3, GNL1, GNPDA2, GSE1, GSTM2, GSTM3, GSTM5, GSTZ1, GTF3C1, H1-10, HAGH, HDGFL2, HEBP2, HK1, HMGB1, HMGB3, HNRNPAB, HPCA, HSP90AB1, HSPA8, HSPBP1, HSPH1, IDE, IGSF3, ILK, IPO5, ISOC1, ITPK1, KIFBP, KPNA2, KRT18, KRT8, KYNU, LCT, LMAN2, LMNB1, LMNB2, LSG1, LUC7L2, MACIR, MAGED2, MANF, MAT2B, MED1, MRGBP, MRPS28, MTPN, MYH10, MYH9, NACA, NCAPD2, NCOR2, NDUFA5, NDUFS1, NDUFS5, NDUFS7, NDUFV1, NDUFV2, NHERF1, NOLC1, NPM1, NRDC, NSUN2, NT5DC1, NTMT1, NUCB2, NUDT1, NUP62, OGA, PCBP1, PCNP, PDHA1, PFDN1, PFDN5, PHB1, PHB2, PHGDH, PLAA, PLS3, PMVK, PODXL, POLE3, POP4, PPIL1, PPP1R10, PPP2CA, PPP2R5D, PRPF6, PSIP1, PSKH1, PSMC6, PTMS, PTPN1, PUF60, RAD50, RANBP1, RAVER1, RHOC, RRM2, RSU1, RTF2, S100A16, SAMD4B, SARS1, SCD, SDC4, SEC23B, SEC23IP, SEC63, SELENBP1, SEMA4F, SERF2, SET, SGTA, SH3BGRL, SHTN1, SIM1, SLC12A2, SLC25A24, SLC35B2, SLC3A2, SLC52A2, SLC7A5, SNAP29, SORD, SOWAHD, SPARCL1, SPC24, SRRM2, STARD10, STMN1, STOML2, STRAP, STRBP, STUB1, STX12, TACO1, TAF1A, TATDN1, TBC1D8B, TBCA, TBCB, TFF1, TMEM205, TMPO, TOMM22, TOMM34, TPD52L1, TPI1, TPM3, TPT1, TRIM28, TTC39A, TUBA1C, TUBGCP2, TXN, UBE2L3, UFM1, UGDH, USP5, VAMP7, VCP, VDAC2, VTA1, WASHC5, WDR5, XPO4, XPO5, XPOT, YARS1, YBX1, YIPF3, YWHAH, ZGPAT, ZMPSTE24, ZNG1E
